Source: Rummagene, which extracts columns of genes from supplementary tables. Genes are given as human symbols even where the study used another organism, and not in the table's order.

Genes (7): ATP5PF, F2, F3, F5, F7, F8, F9
Column: jpps-28-15406.nxml-TABLE_4-Run; jpps-28-15406.nxml-TABLE_6-Run

Paper: PMC12626903
